Paper: PMC12752642 (part 1 of 3)
Gene lists read by software from the paper's tables and supplementary files (Rummagene). Names were converted to human gene symbols, whatever the organism studied; row order is not kept.

Column: ADVS-12-e14661-s002.xlsx-Table_S4-Hypoxia
Genes (197): ACKR3, ADM, ADORA2B, AK4, AKAP12, ALDOA, ALDOB, ALDOC, AMPD3, ANGPTL4, ANKZF1, ANXA2, ATF3, ATP7A, B3GALT6, B4GALNT2, BCAN, BCL2, BGN, BHLHE40, BNIP3L, BRS3, BTG1, CA12, CASP6, CAV1, CAVIN1, CAVIN3, CCN1, CCN2, CCN5, CCNG2, CDKN1A, CDKN1B, CDKN1C, CHST2, CHST3, CITED2, COL5A1, CP, CSRP2, CXCR4, DCN, DDIT3, DDIT4, DPYSL4, DUSP1, EDN2, EGFR, ENO1, ENO2, ENO3, ERO1A, ERRFI1, ETS1, EXT1, F3, FAM162A, FBP1, FOS, FOSL2, FOXO3, GAA, GALK1, GAPDH, GAPDHS, GBE1, GCK, GCNT2, GK, GLRX, GPC1, GPC3, GPC4, GPI, GRHPR, GYS1, HACL2, HAS1, HDLBP, HEXA, HK1, HK2, HMOX1, HOXB9, HS3ST1, HSPA5, IDS, IER3, IGFBP1, IGFBP3, IL6, INHA, IRS2, ISG20, JMJD6, JUN, KDELR3, KDM3A, KIF5A, KLF6, KLF7, KLHL24, LALBA, LARGE1, LDHA, LDHC, LOX, LXN, MAFF, MAP3K1, MIF, MT1E, MT2A, MXI1, MYH9, NCAN, NDRG1, NDST1, NDST2, NEDD4L, NFIL3, NOCT, NR3C1, P4HA1, P4HA2, PAM, PCK1, PDGFB, PDK1, PDK3, PFKFB3, PFKL, PFKP, PGAM2, PGF, PGK1, PGM1, PGM2, PHKG1, PIM1, PKLR, PKP1, PLAC8, PLAUR, PLIN2, PNRC1, PPARGC1A, PPFIA4, PPP1R15A, PPP1R3C, PRDX5, PRKCA, PYGM, RBPJ, RORA, RRAGD, S100A4, SAP30, SCARB1, SDC2, SDC3, SDC4, SELENBP1, SERPINE1, SIAH2, SLC25A1, SLC2A1, SLC2A3, SLC2A5, SLC37A4, SLC6A6, SRPX, STBD1, STC1, STC2, SULT2B1, TES, TGFB3, TGFBI, TGM2, TIPARP, TKTL1, TMEM45A, TNFAIP3, TPBG, TPD52, TPI1, TPST2, UGP2, VEGFA, VHL, VLDLR, WSB1, XPNPEP1, ZFP36, ZNF292

Column: ADVS-12-e14661-s002.xlsx-Table_S4-Glycolysis
Genes (67): ACSS1, ACSS2, ADH1A, ADH1B, ADH1C, ADH4, ADH5, ADH6, ADH7, ADPGK, AKR1A1, ALDH1B1, ALDH2, ALDH3A1, ALDH3A2, ALDH3B1, ALDH3B2, ALDH7A1, ALDH9A1, ALDOA, ALDOB, ALDOC, BPGM, DLAT, DLD, ENO1, ENO2, ENO3, ENO4, FBP1, FBP2, G6PC1, G6PC2, G6PC3, GALM, GAPDH, GAPDHS, GCK, GPI, HK1, HK2, HK3, HKDC1, LDHA, LDHAL6A, LDHAL6B, LDHB, LDHC, MINPP1, PCK1, PCK2, PDHA1, PDHA2, PDHB, PFKL, PFKM, PFKP, PGAM1, PGAM2, PGAM4, PGK1, PGK2, PGM1, PGM2, PKLR, PKM, TPI1

Column: ADVS-12-e14661-s002.xlsx-Table_S4-Lipid
Genes (50): AGPS, CEPT1, CHPT1, ENPP2, ENPP6, GAL3ST1, GDPD1, GDPD3, JMJD7-PLA2G4B, LPCAT1, LPCAT2, LPCAT4, PAFAH1B1, PAFAH1B2, PAFAH1B3, PAFAH2, PEDS1, PEDS1-UBE2V1, PLA2G10, PLA2G12A, PLA2G12B, PLA2G1B, PLA2G2A, PLA2G2C, PLA2G2D, PLA2G2E, PLA2G2F, PLA2G3, PLA2G4A, PLA2G4B, PLA2G4C, PLA2G4D, PLA2G4E, PLA2G4F, PLA2G5, PLA2G6, PLA2G7, PLAAT2, PLAAT3, PLB1, PLD1, PLD2, PLD3, PLD4, PLPP1, PLPP2, PLPP3, SELENOI, TMEM86B, UGT8

Column: ADVS-12-e14661-s002.xlsx-Table_S4-Pentose
Genes (31): ALDOA, ALDOB, ALDOC, DERA, FBP1, FBP2, G6PD, GLYCTK, GPI, H6PD, IDNK, PFKL, PFKM, PFKP, PGD, PGLS, PGM1, PGM2, PRPS1, PRPS1L1, PRPS2, RBKS, RGN, RPE, RPEL1, RPIA, SHPK, TALDO1, TKT, TKTL1, TKTL2

Column: ADVS-12-e14661-s002.xlsx-Table_S4-Lactic
Genes (6): HCAR1, HK2, LDHA, LDHB, PDK1, PKM

Column: ADVS-12-e14661-s002.xlsx-Table_S4-Oxidative
Genes (135): ATP12A, ATP4A, ATP4B, ATP5F1A, ATP5F1B, ATP5F1C, ATP5F1D, ATP5F1E, ATP5MC1, ATP5MC2, ATP5MC3, ATP5ME, ATP5MF, ATP5MG, ATP5MGL, ATP5PB, ATP5PD, ATP5PF, ATP5PO, ATP6AP1, ATP6V0A1, ATP6V0A2, ATP6V0A4, ATP6V0B, ATP6V0C, ATP6V0D1, ATP6V0D2, ATP6V0E1, ATP6V0E2, ATP6V1A, ATP6V1B1, ATP6V1B2, ATP6V1C1, ATP6V1C2, ATP6V1D, ATP6V1E1, ATP6V1E2, ATP6V1F, ATP6V1G1, ATP6V1G2, ATP6V1G3, ATP6V1H, COX10, COX11, COX15, COX17, COX4I1, COX4I2, COX5A, COX5B, COX6A1, COX6A2, COX6B1, COX6B2, COX6C, COX7A1, COX7A2, COX7A2L, COX7B, COX7B2, COX7C, COX8A, COX8C, COXFA4, COXFA4L2, CYC1, CYCS, LHPP, MT-ATP6, MT-ATP8, MT-CO1, MT-CO2, MT-CO3, MT-CYB, MT-ND1, MT-ND2, MT-ND3, MT-ND4, MT-ND4L, MT-ND5, MT-ND6, NDUFA1, NDUFA10, NDUFA11, NDUFA12, NDUFA13, NDUFA2, NDUFA3, NDUFA5, NDUFA6, NDUFA7, NDUFA8, NDUFA9, NDUFAB1, NDUFB1, NDUFB10, NDUFB11, NDUFB2, NDUFB3, NDUFB4, NDUFB5, NDUFB6, NDUFB7, NDUFB8, NDUFB9, NDUFC1, NDUFC2, NDUFC2-KCTD14, NDUFS1, NDUFS2, NDUFS3, NDUFS4, NDUFS5, NDUFS6, NDUFS7, NDUFS8, NDUFV1, NDUFV2, NDUFV3, PPA1, PPA2, SDHA, SDHB, SDHC, SDHD, TCIRG1, UQCR10, UQCR11, UQCRB, UQCRC1, UQCRC2, UQCRFS1, UQCRH, UQCRHL, UQCRQ

Column: ADVS-12-e14661-s002.xlsx-Table_S5-gene_1
Genes (2257): A1BG, A2M, ABCA6, ABCA8, ABCC9, ABHD14A, ABHD17A, ABI3BP, ABL2, ACAA1, ACADVL, ACAP2, ACBD3, ACSL1, ACSL3, ACSM2A, ACSM2B, ACTA2, ACTB, ACTG2, ACTN1, ACTN4, ACTR2, ACTR3, ADAMTS1, ADAMTS13, ADAMTS2, ADAMTS4, ADAMTS5, ADAMTS9, ADAMTSL2, ADAMTSL3, ADAP2, ADCY3, ADD1, ADD3, ADGRA2, ADGRE5, ADGRF5, ADGRL2, ADH1A, ADH1B, ADH1C, ADH4, ADH5, ADI1, ADIRF, ADISSP, ADM, ADRA2B, AEBP1, AFF1, AFF4, AGPAT2, AGT, AGTR1, AGXT, AHCTF1, AHNAK, AHR, AHSG, AIF1, AK1, AKAP12, AKAP13, AKR1B10, AKR1C1, AKR1C2, AKR1C3, AKR1C4, AKR7A2, AKT3, ALB, ALDH1A1, ALDH1A3, ALDH1L1, ALDH2, ALDOA, ALDOB, ALKBH7, ALYREF, AMBP, AMOTL2, ANAPC11, ANAPC16, ANG, ANGPT1, ANGPT2, ANGPTL1, ANGPTL2, ANGPTL3, ANGPTL4, ANGPTL6, ANK3, ANKH, ANKRD10, ANKRD11, ANKS1A, ANP32B, ANTXR1, ANTXR2, ANXA1, ANXA11, ANXA2, ANXA5, ANXA6, AOC3, AOPEP, AP2S1, AP3S1, APBB2, APCS, APLNR, APLP2, APOA1, APOA2, APOA5, APOB, APOC1, APOC2, APOC3, APOD, APOE, APOH, APOL1, APOLD1, APOM, APP, AQP9, ARCN1, ARF4, ARF5, ARF6, ARFGAP3, ARGLU1, ARHGAP10, ARHGAP15, ARHGAP29, ARHGAP42, ARHGAP5, ARHGDIB, ARHGEF12, ARHGEF17, ARHGEF7, ARID1B, ARID5B, ARL4C, ARL5A, ARL6IP1, ARL6IP4, ARL6IP5, ARLN, ARPC1A, ARPC1B, ARPC2, ARPC5, ARRB1, ASAH1, ASAP1, ASAP2, ASCL2, ASGR1, ASPH, ASPN, ASS1, ASXL1, ATAD1, ATF3, ATF4, ATOX1, ATP1A1, ATP1B1, ATP1B3, ATP2A2, ATP2B4, ATP5F1A, ATP5F1B, ATP5F1C, ATP5F1D, ATP5F1E, ATP5IF1, ATP5MC1, ATP5MC2, ATP5MC3, ATP5ME, ATP5MF, ATP5MG, ATP5MJ, ATP5MK, ATP5PB, ATP5PD, ATP5PF, ATP5PO, ATP6AP1, ATP6V0E1, ATPAF1, ATRAID, ATRX, AURKAIP1, AXL, AZGP1, B2M, B3GNT2, B4GALT1, BAAT, BAD, BAG1, BAG3, BAMBI, BANF1, BASP1, BAX, BBLN, BCAM, BCAP31, BCL2, BCL2L11, BCL6, BCL7C, BCL9L, BDH2, BEX3, BGN, BHLHE40, BHMT, BICC1, BIRC3, BIRC6, BLOC1S1, BLTP1, BLVRB, BMP1, BMP5, BMPER, BMPR2, BNIP3, BNIP3L, BOD1L1, BPTF, BRD2, BRD4, BRD7, BRI3, BSG, BST2, BTF3, BTG1, BTG2, BTG3, BUD23, C11orf96, C12orf57, C12orf75, C14orf180, C18orf32, C19orf53, C1QA, C1QB, C1QBP, C1QC, C1QTNF1, C1R, C1S, C1orf122, C1orf21, C1orf54, C2, C3, C4BPB, C5orf15, C5orf24, C5orf46, C7, C8G, CA4, CACYBP, CALCOCO2, CALCRL, CALD1, CALM1, CALM2, CALR, CALU, CAMK1, CAMK2N1, CAMK4, CAND1, CANX, CAP1, CAP2, CAPRIN1, CAPZA1, CAPZA2, CARD16, CARMIL1, CASP1, CASP4, CASQ2, CAST, CAT, CAV1, CAV2, CAVIN1, CAVIN3, CBLN1, CBR1, CBX3, CCBE1, CCDC102B, CCDC107, CCDC146, CCDC3, CCDC50, CCDC68, CCDC71L, CCDC80, CCDC85B, CCL2, CCL21, CCL26, CCL3, CCL3L3, CCL4, CCL4L2, CCL5, CCL8, CCN1, CCN2, CCND1, CCND2, CCNG1, CCNI, CCNL1, CCPG1, CCT2, CCT5, CCT6A, CCT8, CD14, CD151, CD302, CD36, CD44, CD46, CD47, CD59, CD5L, CD63, CD74, CD81, CD9, CD99, CDC37L1, CDC42BPA, CDC42EP3, CDC42EP4, CDC42EP5, CDC50A, CDH11, CDH19, CDH2, CDH6, CDKN1A, CDKN1C, CDKN2A, CDV3, CEBPB, CEBPD, CEMIP2, CENPX, CEP350, CERCAM, CERS2, CES1, CETP, CFAP298, CFAP97, CFB, CFD, CFH, CFHR1, CFI, CFL1, CFLAR, CFP, CGGBP1, CHCHD10, CHCHD2, CHI3L1, CHIC2, CHID1, CHPF, CHST15, CHST7, CHSY1, CHURC1, CILP, CIRBP, CISD3, CITED2, CITED4, CKAP4, CKB, CKS2, CLDN11, CLEC11A, CLEC14A, CLEC1B, CLEC2B, CLEC4G, CLIC1, CLIC4, CLMN, CLSTN1, CLTA, CLTB, CLTC, CLU, CMBL, CMC1, CMPK1, CMTM3, CNBP, CNIH1, CNKSR3, CNN1, CNN3, CNTFR, CNTN4, COA3, COBLL1, COL10A1, COL11A1, COL12A1, COL14A1, COL15A1, COL16A1, COL18A1, COL1A1, COL1A2, COL25A1, COL27A1, COL3A1, COL4A1, COL4A2, COL5A1, COL5A2, COL6A1, COL6A2, COL6A3, COL8A1, COLEC10, COLEC11, COMT, COPRS, COPS6, COPS9, COTL1, COX17, COX4I1, COX4I2, COX5A, COX5B, COX6A1, COX6B1, COX6C, COX7A1, COX7A2, COX7B, COX7C, COX8A, COXFA4, COXFA4L2, CP, CPB2, CPE, CPED1, CPM, CPQ, CPXM2, CRBN, CREB3L1, CREB5, CREBRF, CREG1, CRELD2, CREM, CRHBP, CRIM1, CRIP1, CRIP2, CRISPLD2, CRTAP, CRYAB, CSF1, CSNK1A1, CSPG4, CSRNP1, CSRP1, CSRP2, CST2, CST3, CST7, CSTB, CTBP2, CTDSPL, CTHRC1, CTNNAL1, CTSB, CTSC, CTSD, CTSF, CTSK, CTSL, CTSO, CTSS, CTSZ, CUTA, CUX1, CXCL12, CXCL14, CXCL2, CXCL3, CXCL8, CXCR4, CYB5A, CYBA, CYBRD1, CYC1, CYCS, CYGB, CYP1B1, CYP27A1, CYP2A6, CYP2C9, CYP2D6, CYP2E1, CYP3A4, CYP3A5, CYSTM1, DAAM1, DAAM2, DAB2, DACH1, DACT3, DAD1, DAP, DAPK3, DBH, DBI, DCN, DCTN4, DCXR, DDIT4, DDT, DDX17, DDX24, DDX3X, DDX3Y, DDX5, DECR1, DEFB1, DEK, DEPP1, DES, DGKE, DGKH, DHCR24, DHRS3, DKK3, DLL1, DMAC1, DMD, DNAJA1, DNAJA2, DNAJA4, DNAJB1, DNAJB4, DNAJC1, DNAJC10, DNAJC21, DNAJC3, DNASE1L3, DNPH1, DONSON, DPP7, DPT, DPYSL2, DPYSL3, DSE, DSEL, DST, DSTN, DUSP1, DUSP2, DUSP23, DUSP6, DUT, DYNC1H1, DYNC1I2, DYNC1LI1, DYNLL1, DYNLRB1, DYNLT1, EBF1, EBP, ECE1, ECHDC2, ECHS1, ECI1, ECI2, ECM1, ECRG4, EDF1, EDIL3, EDNRA, EDNRB, EEF1A1, EEF1B2, EEF1G, EEF2, EFEMP1, EFEMP2, EFHD1, EFR3A, EGFL7, EGFLAM, EGR1, EHBP1, EHBP1L1, EHD2, EI24, EID1, EIF1, EIF1AX, EIF1AY, EIF3E, EIF3F, EIF3H, EIF3K, EIF3L, EIF4A1, EIF4A2, EIF4A3, EIF4EBP2, EIF5, EIF5A, EIF5AL1, EIF5B, EIF6, ELF1, ELL2, ELN, ELOB, ELOC, EMC2, EMILIN1, EMP1, EMP3, ENAH, ENC1, ENG, ENO1, ENPEP, ENTPD1, EPAS1, EPB41L1, EPHA3, EPHX1, EPN2, EPS8, EPSTI1, ERBIN, ERGIC3, ERRFI1, ESAM, ESYT2, ETFB, ETFRF1, ETS1, ETS2, EVA1B, EXT1, EZR, F10, F12, F2, F2R, F3, FAAP20, FABP1, FABP4, FABP5, FAM107B, FAM13C, FAM162A, FAM162B, FAM174C, FAM180A, FAM241A, FAM3C, FAM50A, FAM89B, FAP, FARP1, FAT1, FAU, FBLIM1, FBLN1, FBLN2, FBLN5, FBN1, FBXO32, FBXW11, FCER1G, FCGRT, FCHSD2, FCN2, FCN3, FDPS, FDX1, FEM1B, FERMT2, FEZ2, FGA, FGB, FGD4, FGF7, FGFR2, FGG, FGL1, FGL2, FHL1, FHL2, FIBIN, FIGN, FILIP1, FILIP1L, FKBP10, FKBP11, FKBP1A, FKBP5, FKBP7, FLNA, FMC1, FMO2, FMO5, FN1, FNDC3B, FOS, FOSB, FOXC1, FOXC2, FOXP1, FOXS1, FRMD3, FRY, FRZB, FSCN1, FSTL1, FTCD, FTH1, FTL, FUCA2, FUOM, FXYD1, FXYD5, FXYD6, FZD1, G0S2, G3BP2, GAA, GABARAP, GABARAPL2, GADD45A, GADD45B, GADD45G, GADD45GIP1, GALK1, GAMT, GAPDH, GAS6, GATA4, GATA6, GATM, GBP1, GBP2, GC, GCC2, GCHFR, GDE1, GDF15, GEM, GFRA1, GGCT, GGH, GGT1, GGT5, GJA1, GJA4, GJB1, GJC1, GLB1, GLRX5, GLS, GLUD1, GLUL, GMFG, GNAI1, GNAI2, GNAS, GNB1, GNB2, GNB4, GNG11, GNG12, GNG5, GNPTG, GOLGB1, GPAA1, GPC3, GPM6A, GPNMB, GPR183, GPR20, GPR4, GPRC5C, GPX1, GPX2, GPX3, GPX4, GPX8, GRAMD1A, GRHPR, GRINA, GRK5, GRN, GSN, GSPT1, GSTA1, GSTA2, GSTK1, GSTM3, GSTO1, GSTP1, GTF2I, GTF3A, GUCY1A1, GUCY1A2, GUCY1B1, GUK1, GYPC, GZMA, GZMB, H1-0, H1-10, H2AJ, H2AX, H2AZ2, H3-3A, H3-3B, H4C3, HAAO, HAGH, HAND2, HCFC1R1, HCLS1, HDAC1, HDGF, HDGFL3, HEBP1, HEBP2, HERPUD1, HES1, HES4, HEXB, HEY2, HEYL, HGD, HGF, HHIP, HIF1A, HIF3A, HIGD1B, HIKESHI, HILPDA, HINT1, HINT2, HIP1, HIPK2, HIPK3, HLA-A, HLA-B, HLA-C, HLA-DMA, HLA-DMB, HLA-DPA1, HLA-DPB1, HLA-DQA1, HLA-DQA2, HLA-DQB1, HLA-DRA, HLA-DRB1, HLA-DRB5, HLA-E, HM13, HMCN1, HMG20B, HMGA1, HMGB1, HMGCS2, HMGN1, HMGN2, HMGN3, HMOX2, HNMT, HNRNPA0, HNRNPA1, HNRNPAB, HNRNPC, HNRNPD, HNRNPH3, HNRNPM, HNRNPU, HOOK3, HOPX, HOXB2, HP, HP1BP3, HPD, HPF1, HPR, HPX, HRAS, HRG, HS3ST3B1, HSBP1, HSD11B1, HSD17B10, HSD17B6, HSF1, HSP90AA1, HSP90AB1, HSP90B1, HSPA1A, HSPA1B, HSPA5, HSPA6, HSPA8, HSPB1, HSPB6, HSPB8, HSPD1, HSPE1, HSPH1, HTATIP2, HTRA1, HTRA3, HUWE1, HYAL2, HYI, ICAM1, ID1, ID2, ID3, ID4, IDH2, IER2, IER3, IER5, IER5L, IFI16, IFI27, IFI27L2, IFI6, IFITM1, IFITM10, IFITM2, IFITM3, IFNGR1, IGF2, IGFBP1, IGFBP2, IGFBP3, IGFBP4, IGFBP5, IGFBP6, IGFBP7, IKBIP, IL13RA1, IL1R1, IL32, IL33R, IL34, IL6ST, ILK, IMPA2, IMPDH2, INAFM1, INHBA, INMT, INPP4B, INSIG1, IPO7, IQGAP1, IRAG1, IRF1, IRF2BP2, ISCU, ISG15, ISLR, ISOC2, ISYNA1, ITGA1, ITGA11, ITGA7, ITGA9, ITGAV, ITGB1, ITGBL1, ITIH1, ITIH2, ITIH3, ITM2B, ITM2C, JADE1, JAG1, JAK1, JDP2, JMJD1C, JPT1, JTB, JUN, JUNB, JUND, KANK1, KANK2, KANSL1, KAT6B, KAZN, KCNA5, KCNAB1, KCNE4, KCNJ8, KCNK17, KCNK6, KCNMB1, KDELR1, KDELR2, KDELR3, KHDRBS1, KIAA0040, KIAA0232, KIF5B, KIRREL1, KLF10, KLF13, KLF2, KLF4, KLF6, KLF9, KLHDC2, KLHL23, KLRB1, KMT2A, KNG1, KPNA4, KRT10, KRT17, KRT18, KRT8, KRTCAP2, KTN1, LAMA2, LAMA4, LAMA5, LAMB1, LAMB2, LAMC1, LAMP1, LAMP2, LAMTOR2, LAP3, LAPTM4A, LAPTM4B, LBH, LBP, LDB3, LDHA, LDHB, LEAP2, LGALS1, LGALS3, LGALS3BP, LGALS4, LGALSL, LGI4, LHFPL6, LHX2, LIFR, LIMA1, LIMS1, LIPA, LITAF, LMAN2, LMCD1, LMNA, LMO4, LMOD1, LNPEP, LNPK, LONRF1, LOX, LOXL1, LOXL2, LPGAT1, LPL, LPP, LRAT, LRP1, LRPAP1, LRRC17, LRRC32, LSM4, LTBP1, LTBP2, LTBP3, LTBP4, LTBR, LUM, LURAP1L, LXN, LY6E, LY96, LZTS1, MACF1, MACROH2A1, MAF1, MAFB, MAFF, MAGED1, MAGED2, MAML2, MAN1C1, MANF, MAP1B, MAP1LC3A, MAP1LC3B, MAP2K1, MAP2K2, MAP3K2, MAP3K20, MAP3K7CL, MAP3K8, MAP4, MAP4K4, MAPK1, MAPK10, MAPRE2, MARCKS, MARCKSL1, MARCO, MASP1, MASP2, MAT1A, MAT2A, MAZ, MBNL1, MBNL2, MBP, MBTPS1, MCAM, MCL1, MCRIP1, MCRIP2, MDH1, MDH2, MDK, MEA1, MED13, MEF2C, MEF2D, MESD, MEST, METRN, METRNL, METTL26, METTL9, MFAP4, MFGE8, MGLL, MGP, MGST1, MGST3, MIA3, MICAL2, MICALL2, MICOS10, MICU3, MIDN, MIF, MIGA1, MINDY2, MKLN1, MKRN1, MLEC, MMP11, MMP14, MMP2, MMP23B, MMP24OS, MMP9, MNDA, MOB1A, MORF4L2, MOSMO, MOXD1, MPC2, MPG, MPRIP, MPST, MPZL1, MRC2, MRPL12, MRPL14, MRPL18, MRPL41, MRPL55, MRPS18B, MRPS21, MRPS34, MRTFB, MS4A6A, MSMO1, MSRB2, MSRB3, MT-ATP6, MT-ATP8, MT-CO1, MT-CO2, MT-CO3, MT-CYB, MT-ND1, MT-ND2, MT-ND3, MT-ND4, MT-ND4L, MT-ND5, MT-ND6, MT1A, MT1E, MT1F, MT1G, MT1M, MT1X, MT2A, MTCH1, MTCH2, MTDH, MTHFD2, MTLN, MTPN, MXD4, MXI1, MXRA5, MXRA7, MXRA8, MYC, MYCBP2, MYDGF, MYH11, MYH9, MYL12A, MYL12B, MYL6, MYL9, MYLK, MYO10, MYO1B, MYO1D, MYOCD, MYOF, MZT2A, MZT2B, N4BP2L2, NAB1, NACA, NAMPT, NAP1L1, NAPRT, NAXE, NBDY, NBEAL1, NBL1, NCAM1, NCKAP1, NCOA7, NCOR1, NDFIP1, NDN, NDRG2, NDUFA13, NDUFA2, NDUFAB1, NDUFAF8, NDUFB10, NDUFB2, NDUFB4, NDUFB7, NDUFB9, NDUFS5, NDUFS6, NDUFS8, NECTIN2, NENF, NEO1, NES, NET1, NEURL1B, NEXN, NFASC, NFE2L2, NFIA, NFIB, NFIC, NFIL3, NFIX, NFKBIA, NFKBIZ, NGF, NGFR, NGRN, NHERF1, NHERF2, NHP2, NIBAN1, NICOL1, NID1, NID2, NIPSNAP2, NKG7, NMD3, NME1, NME3, NME4, NNMT, NOL7, NOP10, NOP53, NOSTRIN, NOTCH2, NOTCH3, NPC2, NPDC1, NPNT, NPR3, NPTN, NPY1R, NQO1, NR1H4, NR2F1, NR2F2, NR3C1, NR4A1, NR4A2, NRARP, NRGN, NRIP2, NRP1, NSA2, NSD3, NT5C, NT5DC2, NTF3, NTM, NTN4, NTRK2, NTRK3, NUCB1, NUCB2, NUCKS1, NUCLEOLIN, NUDT4, NUFIP2, NUPR1, OAT, OAZ1, OAZ2, OCIAD2, OGA, OGFRL1, OLFML1, OLFML2A, OLFML2B, OLFML3, ORM1, ORM2, OS9, OSBPL1A, OSBPL8, OSBPL9, OSGIN1, OSMR, OST4, OSTC, OSTF1, P2RY14, P3H1, P4HA1, P4HA2, P4HB, PABPC4, PACSIN2, PACSIN3, PAFAH1B1, PAG1, PAGE5, PAH, PAIP1, PAK2, PALLD, PAMR1, PARM1, PAXX, PBRM1, PBXIP1, PCBP2, PCDH17, PCDH9, PCK1, PCMTD1, PCNP, PCOLCE, PDCL3, PDE3A, PDE5A, PDGFA, PDGFRA, PDGFRB, PDIA3, PDIA4, PDIA6, PDK4, PDLIM1, PDLIM3, PDLIM4, PDLIM5, PDLIM7, PEAK1, PEAR1, PEBP1, PEG3, PELO, PER1, PERP, PFN1, PGF, PGK1, PGLS, PGRMC1, PHACTR2, PHB1, PHC2, PHF3, PHGDH, PHLDA1, PHLDA2, PHPT1, PI15, PICALM, PIK3C2A, PIK3IP1, PIK3R1, PIM3, PIP4K2A, PIP4P2, PJA2, PKIG, PKM, PKN2, PLA2G5, PLAAT4, PLAC8, PLAC9, PLAT, PLAUR, PLCE1, PLCG2, PLCXD3, PLD3, PLEKHA3, PLEKHA5, PLEKHH2, PLEKHH3, PLEKHO1, PLG, PLIN2, PLIN3, PLN, PLOD1, PLOD2, PLP2, PLPBP, PLPP1, PLPP3, PLS3, PLSCR1, PLSCR4, PLTP, PLXDC1, PLXDC2, PLXND1, PMAIP1, PMEPA1, PMP22, PNISR, PNRC1, PODN, POLDIP2, POLR2F, POLR2G, POLR2J3, POLR2L, POMP, PON2, POSTN, PPA1, PPARG, PPDPF, PPIA, PPIB, PPIC, PPIP5K2, PPM1G, PPM1L, PPP1CA, PPP1CB, PPP1CC, PPP1R10, PPP1R12A, PPP1R12B, PPP1R14A, PPP1R14B, PPP1R15A, PPP1R16A, PPP2CB, PPP6R2, PRAM1, PRAP1, PRCP, PRDX1, PRDX4, PRDX5, PRDX6, PRELID1, PRELP, PRF1, PRKAR1A, PRKAR2B, PRKDC, PRKG1, PRNP, PROCR, PROS1, PRP4K, PRRC2B, PRRX1, PRSS23, PRXL2A, PSAP, PSIP1, PSMA2, PSMA4, PSMA7, PSMB3, PSMB5, PSMB9, PSMC5, PSMD8, PSME1, PSME2, PTBP3, PTEN, PTGDS, PTGIR, PTGIS, PTGR1, PTH1R, PTK2, PTMA, PTMS, PTN, PTP4A1, PTP4A2, PTP4A3, PTPA, PTPN11, PTPRA, PTPRG, PTPRS, PUF60, PURA, PXDN, PXMP2, PYCR1, PYURF, QKI, QPCT, QPRT, QSOX1, RAB13, RAB14, RAB1A, RAB21, RAB32, RAB4A, RAB5IF, RAB7A, RAB8B, RABAC1, RABL6, RAC1, RACK1, RAD23A, RAD23B, RALBP1, RALY, RAMP1, RAN, RANBP1, RANBP2, RAP1A, RAP1B, RAP2A, RAPGEF5, RARRES1, RARRES2, RASAL2, RASD1, RASGEF1B, RASGRP2, RASL11A, RASL12, RB1, RBCK1, RBFOX2, RBM17, RBM3, RBMS3, RBP1, RBP4, RBP7, RBPMS, RCAN2, RCN1, RCN2, RCN3, RDX, RECK, RELN, RERE, RERG, RERGL, RESF1, REV3L, REX1BD, REXO2, RFTN1, RGCC, RGS1, RGS16, RGS2, RGS3, RGS5, RGS7BP, RHBDD2, RHEB, RHOA, RHOB, RHOBTB3, RHOC, RHOQ, RIDA, RIF1, RIPOR3, RNASE1, RNASET2, RND3, RNF11, RNF115, RNF139, RNF145, RNF152, RNF187, RNF19A, RNF24, RNF5, RNPEP, ROCK1, ROCK2, RORA, RPL10A, RPL12, RPL13, RPL13A, RPL14, RPL15, RPL17, RPL18, RPL18A, RPL19, RPL21, RPL22, RPL23, RPL23A, RPL24, RPL26, RPL27, RPL27A, RPL28, RPL29, RPL3, RPL30, RPL31, RPL32, RPL34, RPL35, RPL35A, RPL36, RPL36A, RPL36AL, RPL37, RPL37A, RPL38, RPL39, RPL4, RPL41, RPL5, RPL7, RPL7A, RPL8, RPL9, RPLP0, RPLP1, RPLP2, RPN2, RPS10, RPS11, RPS12, RPS13, RPS14, RPS16, RPS17, RPS18, RPS19, RPS2, RPS20, RPS21, RPS23, RPS24, RPS25, RPS26, RPS27, RPS27A, RPS27L, RPS28, RPS29, RPS3, RPS3A, RPS4X, RPS4Y1, RPS5, RPS6, RPS7, RPS8, RPS9, RPSA, RRAD, RRAGA, RRAS, RRBP1, RRP36, RSL24D1, RSPO3, RSRC2, RSU1, RTF2, RTL8A, RTL8C, RTN4, RTRAF, RXRA, RYK, S100A10, S100A11, S100A13, S100A16, S100A4, S100A6, S1PR3, SACS, SAMD11, SAMHD1, SAP18, SAP30, SARAF, SASH1, SAT1, SBDS, SCAND1, SCARA5, SCARB2, SCCPDH, SCD, SCN1B, SCP2, SCPEP1, SCT, SDC1, SDC2, SDC3, SDC4, SDCBP, SDF2L1, SDF4, SDHC, SEC11A, SEC11C, SEC31A, SEC61G, SEC62, SELENBP1, SELENOF, SELENOH, SELENOK, SELENOM, SELENOP, SELENOS, SELENOT, SELENOW, SEM1, SEMA5A, SEMA5B, SENP6, SEPHS2, SERBP1, SERF2, SERINC1, SERINC2, SERINC3, SERP1, SERPINA1, SERPINA6, SERPINB1, SERPINC1, SERPIND1, SERPINE1, SERPINE2, SERPINF1, SERPING1, SERPINH1, SERPINI1, SERTAD1, SET, SETD2, SETX, SF3B1, SF3B6, SFPQ, SFRP1, SFRP4, SFT2D1, SGCA, SGCE, SH3BGRL, SH3BGRL3, SH3BP5, SH3GLB1, SH3KBP1, SIGLEC7, SIRAL2, SKIL, SKP1, SLAIN2, SLC12A2, SLC12A8, SLC16A3, SLC1A5, SLC20A1, SLC25A3, SLC25A39, SLC25A4, SLC25A5, SLC25A6, SLC27A5, SLC2A2, SLC38A11, SLC38A2, SLC4A7, SLC7A2, SLC8A1, SLCO3A1, SLIT3, SLITRK6, SLMAP, SMAD5, SMARCA1, SMARCA5, SMARCB1, SMARCD3, SMC6, SMCHD1, SMIM26, SMIM3, SMIM30, SMOC2, SMTN, SNAI2, SNCA, SNCG, SNF8, SNRNP70, SNRPD2, SNRPF, SNX17, SNX3, SOCS1, SOCS3, SOD1, SOD2, SOD3, SORBS1, SORBS2, SORD, SORT1, SOS2, SOX4, SOX5, SPAG9, SPARC, SPARCL1, SPART, SPATS2L, SPCS2, SPECC1, SPEN, SPG21, SPINK1, SPINT2, SPON2, SPP1, SPPL2A, SPRY1, SPRY2, SPTBN1, SQSTM1, SRGN, SRI, SRM, SRP14, SRPX, SRPX2, SRRM2, SRSF2, SRSF3, SRSF4, SRSF5, SRSF7, SRSF9, SSBP4, SSR2, SSR3, SSR4, SSTR2, SSU72, ST6GALNAC6, STAB1, STAG2, STAT1, STAT3, STEAP1, STEAP4, STING1, STK24, STK38L, STMN1, STMP1, STOM, STUB1, SULF1, SULT2A1, SURF1, SURF4, SVEP1, SVIL, SYNE1, SYNE2, SYNM, SYNPO2, SYT1, SYT10, SYTL5, TACC1, TAF10, TAF7, TAGLN, TALDO1, TANC1, TASOR2, TAT, TAX1BP3, TBC1D1, TBX2, TBXA2R, TCEAL1, TCEAL3, TCEAL4, TCEAL7, TCEAL9, TCF21, TCF4, TCIM, TCN2, TDO2, TEAD1, TENT5A, TERF2IP, TESC, TF, TFDP2, TFPI, TGFB1, TGFB1I1, TGFB3, TGFBI, TGFBR2, TGFBR3, THBD, THBS1, THBS2, THBS4, THY1, TIMM8B, TIMP1, TIMP2, TIMP3, TINAGL1, TIPARP, TJP1, TKT, TLCD4, TLE1, TLE4, TLE5, TLN1, TLR4, TM2D3, TM4SF1, TM4SF4, TM7SF2, TM9SF3, TMBIM4, TMBIM6, TMED10, TMED2, TMED3, TMED9, TMEM100, TMEM119, TMEM123, TMEM131L, TMEM141, TMEM147, TMEM160, TMEM165, TMEM167A, TMEM176A, TMEM176B, TMEM204, TMEM205, TMEM255B, TMEM258, TMEM38B, TMEM45A, TMEM47, TMEM50B, TMEM59, TMEM97, TMEM98, TMEM9B, TMSB10, TMSB4X, TMT1A, TMX4, TNC, TNFAIP3, TNFAIP6, TNFRSF11B, TNFRSF12A, TNFRSF14, TNFRSF1A, TNFRSF21, TNFSF12, TNFSF13B, TNS1, TNS2, TNS3, TNXB, TOB1, TOB2, TOMM20, TOMM7, TOP1, TP53I13, TP53I3, TPBG, TPGS1, TPI1, TPM1, TPM2, TPM3, TPM4, TPP1, TPPP3, TPT1, TRAF5, TRAM1, TRAPPC2B, TRIOBP, TRIP12, TRIR, TSC22D1, TSC22D3, TSHZ2, TSPAN3, TSPAN4, TSPAN8, TSPO, TSPYL1, TSR3, TTC3, TTR, TUBA1A, TUBA1B, TUBA1C, TUBB, TUBB4B, TUFM, TUSC3, TUT4, TXN, TXNIP, TXNL4A, TYMP, TYROBP, UACA, UBA2, UBA52, UBB, UBC, UBD, UBE2C, UBE2D2, UBE2E2, UBE2E3, UBE2H, UBE2L6, UBE2M, UBE2S, UBE3A, UCHL1, UFD1, UGCG, UGDH, UGP2, UGT2B4, UNC50, UPP1, UQCRB, UQCRC1, UQCRC2, UQCRFS1, UQCRH, UQCRQ, USP34, USP53, UTP11, UTRN, VAMP2, VAMP5, VAMP8, VAPA, VASN, VASP, VCAM1, VCAN, VCL, VCP, VCX3A, VEGFA, VEGFB, VEZF1, VIM, VIPR1, VKORC1, VMP1, VPS13C, VSIR, VTN, VWA1, WAC, WASHC3, WASHC4, WASL, WDR1, WFDC1, WLS, WSB1, WTIP, WWP1, WWTR1, XBP1, XRCC5, XRN1, YAP1, YBX1, YBX3, YME1L1, YPEL3, YWHAB, YWHAH, YWHAQ, YWHAZ, YY1, ZBTB16, ZBTB20, ZBTB38, ZBTB7A, ZEB1, ZEB2, ZFAND2A, ZFAND5, ZFHX3, ZFP36, ZFP36L1, ZFP36L2, ZFYVE16, ZMAT3, ZMIZ1, ZMYND11, ZMYND8, ZNF331, ZNF428, ZNF580, ZNF638, ZNF704, ZYX
